Paper: PMC9271745 (part 11 of 11)
Source: Rummagene, which extracts columns of genes from supplementary tables. Genes are given as human symbols even where the study used another organism, and not in the table's order.

Column: Table_1.xlsx-HD-Unnamed_31
Caption: gene cluster containing the gene or process of interest can be extracted from the **Supplementary Data**  Click here for additional data file
Genes (28): AGAP1, ARHGAP24, CLEC10A, CSNK1G2, DPP3, DPY19L3, DVL2, EFEMP1, FZD1, HECW1, LLGL1, LRP5, LRP6, MEDAG, MSLN, PARD6A, PTK7, RAB35, RABGAP1L, RNF43, SFRP1, TBC1D21, TM7SF3, TNFRSF11B, TRIM29, TRIM31, USP6NL, WNT3

Column: Table_1.xlsx-HD-Unnamed_32
Caption: gene cluster containing the gene or process of interest can be extracted from the **Supplementary Data**  Click here for additional data file
Genes (66): ADD2, AGPAT4, AKAP12, APBB1, ASPH, ATP11A, BTBD8, CACNA1C, CALM1, CATSPER2, CEL, CELA2A, CHCHD2, CHID1, CSMD1, CSRP3, DACT3, DGKH, DGKI, DMPK, GATA6, GNB2, GNG8, GPR17, HOXC12, HTR1E, INPP5A, INPP5K, KCNA5, KCNAB1, KCNB2, KCNG1, KCNH5, KCNJ1, KCNJ2, KCNJ3, KCNQ1, MARCKS, MB, MYL11, MYOZ1, NHERF2, NHERF4, OVGP1, OXSR1, PADI3, PHF10, PHKG1, PLCB3, PLCD3, PLEKHH2, RASD1, RIMBP2, SCN4A, SLC22A2, SLC9A3, SPARCL1, STAC3, SUMF2, TFCP2L1, TMEM60, TNNT1, TNNT2, ZBED3, ZNF526, ZP4

Column: Table_1.xlsx-HD-Unnamed_33
Caption: gene cluster containing the gene or process of interest can be extracted from the **Supplementary Data**  Click here for additional data file
Genes (52): ARL8B, ASTN2, BRSK1, C9orf72, CAPN1, CAPN10, CAPN3, CDK5, CKB, COBLL1, CSTPP1, DCTN4, DISC1, DNAH17, DYNC1H1, FSAF1, GALNT11, GALNT2, HDLBP, KIF18A, KIF1A, KIF5B, KLC4, KNDC1, LCAT, LDLRAP1, LMF1, MAPK12, MAPT, MKLN1, MUC6, NEFH, PAFAH1B1, PEMT, PLA2G5, PRDX1, PRSS12, PTP4A2, RAB18, RABGGTB, RCSD1, SCGN, SNED1, SNPH, SSPN, ST6GALNAC3, TFF2, TRIM4, TUBB6, VASH1, ZNF512, ZNF664

Column: Table_1.xlsx-HD-Unnamed_34
Caption: gene cluster containing the gene or process of interest can be extracted from the **Supplementary Data**  Click here for additional data file
Genes (46): AMDHD2, C1orf52, CASP4, CEP76, CFAP47, DAD1, DDAH1, DHX37, EEF1A2, EGFL8, EIF5A2, EIF6, EXOSC7, GPKOW, HM13, KIAA1143, LIME1, MATR3, MPHOSPH6, MRPL1, NAA40, NAA50, PDIA6, PELO, PRRT1, PTBP2, QTMAN, RBM14, RPL19, RPL26, RPL3L, RPS15, RPS6, SAFB, SEC61B, SFPQ, SIL1, SKIC2, SLC15A4, SLC25A29, TRMT112, WDR36, XBP1, YTHDC2, ZBTB25, ZNF35

Column: Table_1.xlsx-HD-Unnamed_35
Caption: gene cluster containing the gene or process of interest can be extracted from the **Supplementary Data**  Click here for additional data file
Genes (53): ADCY6, ADCY9, ADPRHL1, ADRA2C, ALX4, AMPD2, ANKH, ARFIP1, AUP1, CAP1, CAP2, CCDC13, CDK5RAP2, CFAP418, CREM, DPCD, ENPP1, FSHR, GCAT, GLDC, GNAS, GPR107, GPR146, GRM6, HTR6, IFT80, KIF17, LRTM1, MC2R, MGP, MOSPD3, MRAP, NME7, PDE1B, PDE6A, PFAS, PRKAR1B, RDH10, RGS7, RNF139, RP9, RPE65, SLC1A1, SLC1A4, SLC25A19, SLC3A2, SLC6A11, STON1, TAS2R38, USH2A, ZNF202, ZNF432, ZNRF4

Column: Table_1.xlsx-HD-Unnamed_36
Caption: gene cluster containing the gene or process of interest can be extracted from the **Supplementary Data**  Click here for additional data file
Genes (42): ANKRD13B, BCAR3, CCL20, CCR1, CCR4, CD274, CERCAM, CREB3, CSAD, CUL5, CXCL14, DHX58, DUSP22, EDARADD, EIF2AK2, GHDC, GRK4, IFIT1, IL13, IL16, IRF1, IRF2, IRF4, KLHL29, LHPP, MX2, MYO3A, NPTX2, RNF213, SERPINB1, SERPINB5, SIGIRR, SOCS1, SPSB1, TOLLIP, TOM1L1, TOM1L2, TSLP, TYK2, USP18, ZFHX4, ZNHIT2

Column: Table_1.xlsx-HD-Unnamed_37
Caption: gene cluster containing the gene or process of interest can be extracted from the **Supplementary Data**  Click here for additional data file
Genes (29): AFG3L2, BSDC1, CLPP, COX7A2, DDR2, F2RL1, FAM3C, GADD45GIP1, HTATIP2, MRPL48, MRPS27, MRPS34, NDUFA12, NDUFAB1, NDUFB9, PDGFA, PHB2, PRDM4, PRELID1, SCCPDH, SETD9, SPG7, SPHK2, TMEM126A, TMEM53, UBL3, VDAC3, ZFYVE28, ZNF324

Column: Table_1.xlsx-HD-Unnamed_38
Caption: gene cluster containing the gene or process of interest can be extracted from the **Supplementary Data**  Click here for additional data file
Genes (37): AFG2B, CDC42EP3, CHFR, DIRAS2, EPAS1, FBXL5, HTT, MYT1, NPLOC4, OAZ1, OAZ2, PSMA3, PSMA6, PSMB6, QTRT1, RBPMS, RNF145, RNF216, RUNX3, S100P, SH3GLB1, SMOX, TCP1, TMEM127, TP73, TRIM27, TRIM55, UBE2D2, UBE3A, UBQLN4, UBR2, USP13, USP14, USP32, USP5, ZFP64, ZNRF1

Column: Table_1.xlsx-HD-Unnamed_39
Caption: gene cluster containing the gene or process of interest can be extracted from the **Supplementary Data**  Click here for additional data file
Genes (82): ANXA2, ARHGEF10, ARHGEF25, B3GAT2, BMP7, C19orf12, C20orf96, CAV1, CD47, CD81, CDC42BPB, CDC42EP4, CHST15, CHST3, CHSY1, CNTF, CORO1B, CORO1C, CP, CYP1A2, DACH1, DEAF1, DLC1, FBN1, FGFBP1, FLOT2, FMNL1, GPX7, GSTM4, GSTO2, HMOX1, HSPG2, IGFBP3, ITGA7, ITIH1, KLK14, KLRC2, KNG1, KRT8, LAMB1, LBP, LETM1, LGALS3, LIMK2, LITAF, LOX, LRSAM1, MAT1A, MMP3, MORC1, MSX1, NDST2, ORM2, OSM, PAX3, PIP, PMP2, PMP22, PUSL1, RASGEF1A, RCC2, RHAG, RHD, RHOB, RHOJ, S100A6, SBNO1, SCARB2, SERPINC1, SFXN5, SIX6, SLC9D1, SNN, TAT, THBS1, TIMP2, TMUB2, TNS4, VAV2, VWA1, WBP2NL, ZNF346

Column: Table_1.xlsx-HD-Unnamed_40
Caption: gene cluster containing the gene or process of interest can be extracted from the **Supplementary Data**  Click here for additional data file
Genes (81): ACMSD, AIFM3, AP1G2, AP1S3, AP2A2, AP3B2, ARCN1, ARFGAP3, BANP, BLZF1, C3orf38, CBFA2T3, CCDC138, CHGB, CHST8, CRYGN, CRYZL1, CUX1, CYB5D1, CYB5R4, DENND4C, DNAJA4, DNAJC12, DNAJC18, DSCAML1, DTX4, ENPP5, ERRFI1, EXOC6, FGF20, FGFR3, FHIT, FLRT1, FOXI1, GAK, HSPB9, ITSN1, LRRC56, MCOLN1, NAPB, NSF, P2RX4, P2RX5, PANX2, PAPSS2, PDCD6, PEX16, PEX5L, PIK3R4, PTPRG, PTPRK, PTPRN2, RAB10, RAB24, RALB, RNF44, SCG2, SDK1, SEC16A, SEC24C, SERHL2, SLA, SLC2A13, SLC30A3, SNX5, SNX8, SPTBN2, SUOX, SYN2, SYT3, SYT7, TGM5, TNFAIP2, TPCN2, UPK2, VPS33A, ZMYND10, ZNF577, ZNF672, ZNF706, ZNF787
